Paper: PMC12490039
Source: Rummagene, which extracts columns of genes from supplementary tables. Genes are given as human symbols even where the study used another organism, and not in the table's order.

Column: 13073_2025_1541_MOESM4_ESM.xlsx-Table_S3-2-Unnamed_1
Genes (215): ABCA1, ABI3, ACP5, ADCY7, ADORA3, ALOX5, ALOX5AP, AOAH, AP1S2, APBB1IP, AQP9, ARHGAP30, ARHGAP4, ATP6V0C, BTK, C1orf162, CARD9, CASP1, CATSPER1, CCL13, CCL3, CCL3L1, CCL4L2, CCL7, CCL8, CD1D, CD300A, CD300C, CD300LB, CD4, CD48, CD53, CD68, CD72, CD74, CD83, CD84, CD86, CD93, CEBPB, CHIT1, CIITA, CORO1A, COTL1, CPVL, CSF1R, CSF2RA, CTSB, CTSC, CTSD, CTSZ, CXCL10, CXCL9, CYBA, CYBB, CYP1B1, DMXL2, DOCK2, DOCK8, DPEP2, DSE, EGR2, EMILIN2, EMP3, ENTPD1, EVI2A, EVI2B, FBP1, FCER1G, FCGR2B, FES, FGR, FPR1, GBGT1, GBP5, GCA, GK, GMFG, GMIP, GPNMB, GPR132, GPR34, GPRIN3, GPSM3, HAVCR2, HCK, HCLS1, HK3, HLA-DMA, HLA-DMB, HLA-DOA, HLA-DPA1, HLA-DPB1, HLA-DQB1, HLA-DRA, HLA-DRB5, HMOX1, ICAM1, IL10RA, IL17RA, IRAK2, ITGAM, ITGB2, KBTBD8, KCTD12, KLHL6, KYNU, LAIR1, LAPTM5, LCP1, LCP2, LGALS9, LHFPL2, LILRB1, LIPA, LPXN, LSP1, LST1, LY86, LY96, LYN, LYZ, MAFB, MAN2B1, MARCO, MCOLN1, MERTK, MFSD1, MLKL, MMP19, MMP8, MNDA, MS4A7, MYO1F, MYO1G, NCF1, NCF2, NCF4, NCKAP1L, NLRP12, NOD2, OAS2, OLFML2B, OSM, PARVG, PDGFB, PIK3AP1, PIK3CD, PIK3CG, PILRA, PLAUR, PLCB2, PLEK, POU2F2, PPT1, PSAP, PTAFR, PTPN6, PTPRC, PTPRE, PYCARD, RAB20, RCSD1, RENBP, RGL1, RGS1, RGS10, RGS18, RGS19, RHBDF2, RIN3, RNASE1, SDS, SH2B3, SH3TC1, SIRPA, SLA, SLC15A3, SLC16A10, SLC16A6, SLC2A3, SLC7A7, SLCO2B1, SNAI3, SNX10, SPOCD1, SRGN, STAB1, STARD8, STK10, STX11, SYK, TCIRG1, TGFBI, THBD, TIPE2, TLR1, TLR4, TLR7, TM6SF1, TMEM71, TNF, TNFAIP3, TNFRSF1B, TNFSF13B, TPP1, TRPV2, TSPAN33, TTYH3, TYROBP, UNC93B1, UPP1, VAV1, VNN2, WAS
